Paper: PMC10313330
Source: Rummagene, which extracts columns of genes from supplementary tables. Genes are given as human symbols even where the study used another organism, and not in the table's order.

Column: v1.xml-Table_2-Gene
Genes (15): CNGA3 CNST CSTPP1 DACT1 DGKQ FGFR2 POLR1A PTCD3 STXBP1 TBK1 TMEM175 VAPB VWA3B XPOT ZNF19
